Paper: PMC5064758
Gene lists read by software from the paper's tables and supplementary files (Rummagene). Names were converted to human gene symbols, whatever the organism studied; row order is not kept.

Column: erc-23-635.nxml--Unnamed_1
Caption: microtubule dynamic instability, and in cell cycle control (Stender et al. 2007), among others (**Table 2**)  Selected breast cancer oncogenes and tumor suppressor genes present in the chromosomal regions affected by chromosomal abnormalities in MCF7, T47D, BT474, and SKBR3 cell lines following treatment with E2 and TAM for 24, 48, and 96 hMCF7CSF1BCL10BCAR3JUNPRDM2MUC1CA14PIP5K1ACOX2KISSPTGS2CENPFENAHAKT3FHITFOXP1LRIG1TFAP2ADUSP22GPR30SDK1LIMK1HSPB1AUTS2AKAP9DMTF1HIPK2MNX1MLL3MTUS1CTSBCSMD1DLC1JAK2RLN2KANK1JMJD2CABI1HRASCTSDCD151RRM1MMP26CDKN1CATMCRYABETS1CCND1PGRBUB1BTHBS1IGF1RBIRC5SMAD4BCL2DCCATF5LILRA6CYP2A6TGFB1CEACAM1E2F1CDH4MMP9AURKAATF4SERHL2LARGEXRCC6
Genes (68): CSF1, KDM4C, CD151, DLC1, FOXP1, CCND1, MUC1, BCAR3, KMT2C, CTSD, E2F1, ABI1, PIP5K1A, CDKN1C, DCC, ATF4, SERHL2, HIPK2, DMTF1, JAK2, PRDM2, CSMD1, DUSP22, ATF5, IGF1R, THBS1, MMP26, MNX1, JUN, SMAD4, PTGS2, TFAP2A, CENPF, TGFB1, LIMK1, CEACAM1, BUB1B, MMP9, MT-CO2, SDK1, LRIG1, CYP2A6, CRYAB, PGR, KANK1, AKT3, CDH4, CA14, MTUS1, AURKA, XRCC6, CTSB, RLN2, BIRC5, AKAP9, GPER1, FHIT, ATM, BCL2, BCL10, HSPB1, LILRA6, ENAH, HRAS, AUTS2, ETS1, LARGE1, RRM1
